Paper: PMC12940541
Source: Rummagene, which extracts columns of genes from supplementary tables. Genes are given as human symbols even where the study used another organism, and not in the table's order.

Column: v1.xml-Table_1-Target
Genes (5): PECAM1, NOX4, CYBB, NOX1, ECE1
